Paper: PMC9008954
Source: Rummagene, which extracts columns of genes from supplementary tables. Genes are given as human symbols even where the study used another organism, and not in the table's order.

Column: 10020_2022_Article_468.nxml--DRGs
Caption: and Jin 2007. The expression level of CREB1 was elevated in cancer samples in GSE5**4**  The regulation efficacy of CREB1 on its targetsTRIM15TCEAL2NHERF1RBPMS2FERMT2FAM20CMBNL1
Genes (19): ASS1 CLCA1 CLRN3 GAST TRIM15 DHRS11 CEBPA ANXA13 CREB1 MSMB GATA6 SLC7A9 CDCA3 SLC39A5 BPTF C7 CPS1 REG4 DHRS1

Column: 10020_2022_Article_468.nxml--Target
Caption: and Jin 2007. The expression level of CREB1 was elevated in cancer samples in GSE5**4**  The regulation efficacy of CREB1 on its targetsTRIM15TCEAL2NHERF1RBPMS2FERMT2FAM20CMBNL1
Genes (7): NHERF1 RBPMS2 TRIM15 FERMT2 TCEAL2 MBNL1 FAM20C

Column: 10020_2022_468_MOESM9_ESM.xlsx-normal2cancer_DRvalue1-DRGs
Caption: regulation events during phenotypic changes (Cao et al. 2015), and obtained a total of 1**9**  Additional file 9: Table S2. The DRG list in a descending order by DR value between normal and cancer
Genes (1915): ADARB1 ARHGAP27 UCKL1 APOA4 KLF7 CRYAB KLHL5 VCF1 ZBTB4 SKAP2 KCTD1 RHOB PPP2R3A PSME2 DCUN1D4 PURA SAMD8 HOXA5 ATP6V1A WNT5A CACHD1 ACTC1 JADE3 HLX NAA35 GINS1 GSPT2 MAN2A1 ARPC1B SYAP1 GRHL2 TSPOAP1 SPATA7 PHC1 SLC11A2 WFS1 DNAJB2 RAP2C CRIM1 RAMP2 FLNC PHLPP2 SMAD7 SLC16A7 NAMPT SYNC GABPB2 WDR35 LNX2 FUT8 MDK CYP51A1 RRAS MYRF CHPT1 GMDS HOMER1 PENK GCH1 FBXO32 RNF39 ME2 OBSL1 MINDY1 SGMS1 GALNT12 N4BP2L2 PPP1R13L HSPA14 SCOC NUDT19 NRIP1 TMEM54 IQGAP2 FMOD TMEM243 STIM2 CAPN3 BCL2L1 DOK4 HMGA1 CLRN3 BNIP3L BAHD1 RGL1 APPL1 AP2M1 LYVE1 MYOCD MLEC SP5 IRX3 SERPINE2 VPS4B HMGN3 GPT USP54 ABHD15 ARFGEF3 SLC7A5 RHOBTB3 LOX TRAF4 CYFIP2 LTN1 SMCHD1 SMIM3 SLC52A2 CYYR1 SPTAN1 PCYT2 THBS2 DGKZ GPR183 C5orf15 NIBAN1 KPNA4 ADTRP NUP88 HSPB6 CCL20 CENPT ACTN4 PLCL2 ZSWIM6 CD93 BZW2 DLC1 S100A16 ZDHHC20 RAB22A PLS1 POLA1 ITGA8 SGTB DPY19L3 RALA MTFP1 IL1RN FADS2 LYZ HOXA10 NOP58 PID1 INSIG1 CEP192 GSTK1 ETV5 TNFRSF12A ERF IGFBP4 FAM217B CYRIB SOCS5 ALAD FLRT2 RNF126 SEPHS2 HNF1B RGMA TNFSF12 BET1 THAP10 TSPAN5 SLC38A2 FBXL6 SNX21 HNRNPH2 CHMP5 PLEKHA7 SLC25A5 AOPEP ZNF462 TMC5 PKN1 PSAT1 AK4 STX12 DIPK2A NBL1 FBXO30 CD248 CLPTM1L AQP5 RC3H2 GPX8 ARHGEF37 ARHGAP12 PANK1 GNG12 VANGL2 CCNDBP1 KCNQ1 LRIG3 SDF2L1 SIK1 ITGA5 ELOVL6 DES CCDC47 RBM41 ACTG2 DUSP3 WWP1 TM9SF3 SPIN1 GSTP1 IER3 ESRP1 RNPEP MAPK6 LGALS1 SPAG1 CORO1C ZNF703 TRIM29 SCN4B SEC62 SLC16A3 CHKA DEK ANXA10 ETNK1 ZNF217 CASKIN2 ZBTB41 GXYLT2 SUGT1 LIMA1 S100A14 PLEKHA4 DECR2 IGSF8 RHOD HHEX SYNE1 TRIM28 KIZ C11orf96 MAN1C1 ZFP36L1 EGFL7 ZYX RAB1A EPCAM ZNF436 RCAN2 TMEM47 LCAT POMGNT2 RAB34 CAV2 REV1 IFRD2 BEX3 PRICKLE1 RAP2B CYSRT1 APPL2 DHRS11 IMPA1 TMEM167A CCDC80 ARF6 VASN COLEC12 OVOL2 HEATR5A FOXP1 FXYD6 FAM20A PIAS1 GKN1 TMTC2 LPCAT3 STAM ANGPTL4 C12orf57 MMP1 SERTAD4 EIF2AK3 CMC1 APAF1 RAB8B IRAG1 SLC7A9 SLC37A4 CCN1 ADCY2 PPM1L PDS5A MYO5C KCTD15 IFT57 FAXDC2 SPON1 SACK1H RNFT1 FOSB DUSP4 OTUD1 GCOM1 PHLDB1 OSBPL3 MYCL EPN3 ADD3 DTL STK26 SVIL TARS1 ARHGAP32 CGN PAFAH2 ARHGAP5 CLDN15 PRKACB G6PC3 CHTF18 TENT5A ID4 MSANTD2 GOT1 PTP4A1 AGPS ASRGL1 PLD3 SLX4IP CDC14B MAP7 RPLP2 ATP5IF1 SLC44A4 COL15A1 ARAP3 GNA11 ELF4 ZDHHC23 TMCC3 PDE2A CUEDC1 MRRF EVA1C CAND2 FKBP9 CCDC6 GET3 TMEM88 POLD4 ATP4A APH1A ANP32A C1orf198 REEP3 UNC13B RRBP1 TMEM33 HINT1 MYO6 TOX3 IBTK SLPI JUNB LONRF1 ANKRD12 IFTAP NUP50 HSPG2 RASSF7 RNASEH2A TOPBP1 TPP1 PODN PJA2 PDZK1IP1 VEGFA FOXA2 PFKP CDH1 SLC4A2 PPIP5K2 ITGB1 RND3 CHMP4B DNAAF9 TWSG1 CDX2 P3H2 NECTIN3 YPEL2 MRPL15 CXXC5 YWHAZ KCTD9 NUDT4 CA9 FUT4 DBN1 RNF144B LRRFIP1 MCAM KLHDC8B CCDC92 EHD2 KLHL21 SPSB1 KCTD12 OAT PRSS2 ARL6IP6 SESN1 SLC35A3 INPP5F UXS1 LRRC17 PBLD SLC44A3 PYCR1 CRACR2B SORL1 SHC1 RNF128 GNAQ CEBPA PBX4 P4HB NPAT FANCL NIP7 COL9A2 CNOT6 DUSP5 ABRACL PDP1 SLC25A1 SMARCC1 CMSS1 FBXL17 ZFP3 TPRN CALR BACE2 BZW1 TAPBP FAT4 LMNA SLC35D2 XBP1 MCC ELN FNBP1 EPS8 BARX1 NDFIP2 PNCK PDLIM5 WLS ATP6V1D JAK2 TPD52 SELENOI PRDM1 AQP9 KIF21A ADRM1 CCDC90B DLG3 IL1R2 ANKRD37 F13A1 CD109 NHSL3 KIFC2 CIRBP ENTPD6 SLC7A7 COL5A3 ZRANB1 PET117 PYGB MST1R GTPBP2 CCDC9B COL4A5 UQCRC1 TBX3 VSIG2 LRFN4 RASA4 PSMA2 HILPDA HDGF CNKSR1 DENND11 LIF SEL1L3 SLC29A1 RAPGEF3 NAPA SNRNP48 HSP90B1 MAD2L2 MIDEAS MAP1A TSTD1 PPP1CB NRARP FIZ1 ANK3 HYCC1 BHLHE41 COPZ2 DACT3 PDHA1 FNDC1 TIMP2 CADM1 ACLY PTPDC1 SLC39A4 PTBP3 LYPD6B HSPA2 AXL SNX14 CFB BAZ2A CCT3 UBXN11 CNTNAP1 OARD1 SPC24 TP53INP2 HOXB5 S100A2 NUAK1 GRAMD1A PRRG4 CNN2 TLN2 SPINT1 ACSL3 CKAP5 STARD4 SMAP2 CRYL1 ZNF207 BICDL2 CAV1 CAPN12 RBFOX2 ACSS2 KCTD5 MID2 WWTR1 TMEM117 CEP43 MMD DUOXA2 CKS1B ACBD5 SELENOM FRMD6 CDK16 PLSCR3 PCLAF STRN3 SLC5A6 AGPAT5 SASH1 GCHFR NID2 FBXO3 CLCN3 RHPN2 GPM6B FRYL HSPH1 F11R AGPAT2 MST1 STARD5 BLM TRIP10 TUT4 TCEAL1 SP1 ITGA1 LRRN4CL MATN2 CTSA TBC1D2 NRM TRAK2 OAZ2 TOMM5 MACF1 SEMA3C CRLS1 RAB40B CAVIN1 NDC1 ATL1 EIF5 MPC2 SLC20A1 IFNGR2 PLCB4 NR1I2 TTC7B MYH10 ACTR6 ECM1 MEF2A FAM131A SPHK1 SFXN1 RAI14 ENTPD1 SEC23A BICRAL NKX6-3 HPS5 RIMS2 PRICKLE2 THUMPD1 NHS WIPF2 CIB1 C2orf76 CALD1 CYB5B IFT74 ARHGEF17 QKI LGALS2 CTNNA1 CDC42EP4 ZC3H6 PLEKHG1 PBDC1 ADRB2 SYT17 RBM3 HMGB2 SERPINA1 DIDO1 FGFR3 FLAD1 PAIP2B HYCC2 SECISBP2 EFNA1 FDPS SYT11 COBLL1 PRAF2 ACSF2 HSPA13 SRM KLK12 ATP1B3 SDC1 ERLIN1 ERI3 ATP5MC3 C11orf86 MAD2L1BP NOL4L SERP1 SYNPO SMARCA2 FOXP4 SPINT2 EPB41L2 LMBRD2 ABLIM3 UBE2E2 CIAO2A CMTR2 FNBP1L CUL3 ARPC5 COL4A2 NT5C3A ADHFE1 JUND COA3 BAX HLTF THOC2 SH2D3A PPP1R3E PLCB3 PLCD3 CCNB1 ARL5B DGAT1 NFASC INPP1 MACIR TMEM256 GLA ATOSA RHOJ ATP2A2 CTNNBL1 SHB GYG1 PWWP2A MSH2 CHST7 MACC1 SCRG1 H1-2 TOMM40L EPB41L1 ZFP90 WDR11 MSRB3 NR1H3 ICA1 PNMA1 IGF1R GPD1L CDC25B CAMK2N1 HPCAL1 YIPF5 BAG1 IRF2BP1 RPIA PFKM COL12A1 DPP8 NUCB1 UQCR10 FOXA3 TOR1AIP1 SMC5 CAPN5 MARCKSL1 SLC39A13 MXI1 RCAN1 ABL1 PSD3 CEP85L OLFM1 MAP1B SWAP70 MTHFS FOXQ1 SLC26A2 SEMA4B ARFIP1 HIGD1B INSM1 STAG3 PRSS23 EPHA2 ARRDC3 ST6GALNAC2 FAP PTGER2 SLC22A17 CCND1 CDK14 CRYZL1 PRPS2 CALHM2 DUOX2 DQX1 DCP2 IQSEC1 TLE4 PAMR1 HEPACAM2 SH3BGRL3 CDCA3 AUH LIME1 FKBP1A IDH3A LOXL1 VPS37B UNG VSIG1 GAREM1 FAM177A1 GPC3 PTGFRN UBQLN1 PAG1 STARD10 RRAS2 TSEN15 TBC1D8 BPTF DMWD PLXDC2 EHF BEX2 THBS4 ASF1A TGFBR2 POLB EIF5B PLA2G2A KCNH2 ORC5 CDKN2C SEC23IP CBX7 SH3BGRL SGK2 ABHD17B EBAG9 RRM2B DACT1 NGRN MAGED1 TNS2 FAAH MTF2 IGFBP2 DNM2 BCKDHB SAR1B MMP7 F12 BHLHE40 SHISA2 LNX1 C17orf58 BMAL1 UBL3 TXNRD3 CLMN PMP22 SOAT1 THBS3 DCLK1 TRIB2 RAD17 CAB39L ID2 CSRNP1 SPRED1 SCN1B LGR4 KLF6 DOCK1 FHL1 TBC1D4 AP1G2 VPS13A SERPINF1 SLC25A39 TSLIG1 HSD11B2 TMEM131 FAHD1 B3GNT5 BMPR1A TOB1 IRS1 DUSP1 SGK3 XRCC4 SCARF2 CEBPG TRAPPC11 MIMS2 RTN1 ACOT7 SPRY2 PNP LIPG TBC1D19 FBXO28 ANAPC10 AP1M2 TULP3 CFAP36 USP46 PPFIBP2 AP1S1 C7 GALC PIK3R3 AUTS2 C6orf62 FOXO1 AFF1 HABP2 MLF2 RMI1 NUSAP1 PSMD3 TRIL MSMB CD2AP GLIPR2 VAT1 ZNF521 NAV1 RNF19B STIP1 CITED2 NEBL TGFB1I1 SNX2 MBD4 SLC35D1 SEZ6L2 SLC31A1 PRPH KBTBD11 TIGD1 TMEM185B SLC3A1 EIF4E ADSS2 AURKA BAZ1A SGMS2 CH25H C19orf25 ZCCHC2 XPR1 RAB5A CBX6 APC MPST HIC2 PPP2R1B PSMA7 FOXN3 TRIM15 TWF1 CAMTA1 CCDC59 IDH1 FAM117A TTK CKAP4 PPP1R12A CD47 WAPL CLIP3 NPEPL1 ZFP36L2 AP1M1 INPP5A MSL2 DMD ZNF189 NXN SLC6A19 HSF2 EPHA1 MAPRE1 SPRING1 HACL1 DSP JADE1 ZNF516 CRTC3 LCLAT1 CTSG LRATD2 FBXL7 PARP9 PCDH12 MINDY2 ST14 OSGIN2 CLDN18 ABHD5 HSPB2 PLEKHA6 UTP18 GPX2 COL4A1 PAQR8 LAPTM4B OBI1 JAK1 CAPN8 GATA6 TCEAL3 TSN NR2F2 ARHGEF6 POU2AF3 FBXL16 MYO1E PCF11 DNAJC7 ANK2 RHBDD2 TENT5B KRT19 MMP15 RIPOR1 TMEM141 FAM219A MECP2 DGKD AKAP1 GPRC5C TTLL7 BANK1 AQP1 PC MANF CASC3 YWHAE TMPRSS4 CHST11 SPOP USP38 DESI1 IFT25 CTF1 BSPRY ABLIM1 PPA1 TRPC1 PPP1R1B TMEM176A TMT1B ZBED3 PRPF31 CCNYL1 HOXA4 PTPRK MLLT11 TMEM41B AOC3 SBF2 MIS12 STEAP1 TLCD4 MAN1A1 AREG LRP3 MAFG MYADM SAMD4A TTC8 ZFYVE16 ZNF469 SESN2 RETREG1 PCNA REEP6 PPARG LAMA4 PIP4P2 SLC35A2 DNAJB11 CDCA4 VDR RNF150 ANKS1A PBX3 HIVEP2 PMAIP1 PIK3R1 HEY1 ME1 PFN1 SLC67A2 GSAP NUFIP2 TCEAL7 DPP3 TMEM53 NPTX1 MRGBP TOP2A EPM2AIP1 CAPN6 OLFML3 CYSTM1 ADGRA2 RARRES1 DLL1 MAVS CREBL2 PALM3 PPP1R3D ARB2A RNGTT SLC35B2 CDH11 CHUK TCFL5 ALDH5A1 PBX1 WDR12 CALU BUB3 CBR1 REXO2 VLDLR PLEKHF2 EDEM1 RAP1GAP PPP1R9B DDC ITPKA ANXA13 FOXO3 POLI EIF3J GON7 TMPO METTL8 ATP13A1 EIF5A CYP2C18 IPO4 FBP2 WTIP TRNP1 GFPT1 ETFDH CES2 SH2D4A RPS6KA3 BTBD3 PRR14 MAP2K4 ZC3H12A SMURF1 COQ8A LUC7L2 CBFB GNG11 PDLIM2 STOX2 MZT1 NRAS MALL RBM42 GPR34 TSPAN8 MID1 AMPD3 ZCCHC14 FCGBP LZTS2 BIRC6 AASDHPPT MORC3 MGLL TFF1 TRIB1 ATP8B1 C1orf21 CAVIN2 MUC1 FAM167A CLINT1 DHCR24 ILK G3BP2 OXR1 IFT27 PSME3 MAF1 VPS37A DLST TMEM43 EML1 C1QBP CAPN15 KLHDC1 TMEM45A TPM2 FLRT3 RPN2 RGS1 UBTF PDLIM4 FKBP11 PRPF40A EPAS1 CYGB CCNG1 DNAJC1 PDLIM7 ROCK2 STMN2 DPYSL3 CREB3L2 FGFR2 PDE4A TMEM259 PKM PAK6 TAB2 DPP4 CNOT3 PTMA PPT2 MAP1LC3A ERC1 ARHGEF28 EPS8L2 AJUBA NEDD9 CAVIN3 SIDT2 GLDN SYTL2 DPYSL2 TRPS1 FLNA ACSL5 ID1 VEGFB SLCO2B1 NXT2 STX16 TBC1D9 HSPA5 HES6 RAPGEF6 PEPD CNN1 GAS6 DENND2B TMEM120A ESPL1 PLEC TFF2 ASPHD1 SUSD2 PDCD6IP PALMD SLC25A23 DNAJC22 ANXA6 FAM110A CLU PCDH9 BHMT2 GABBR1 ASPA ERMP1 MIDN EHMT2 CLCA1 TMEM51 TCEAL2 BMI1 SERPINI1 AIMP2 ACTR2 GNL3 MTRES1 MRPL50 TM6SF2 OSBPL9 HOXC11 EBP BNC2 COL11A1 AGAP1 NBEA CPXM1 OPN3 WDR3 ZBTB35 PWWP2B PLCH1 SCFD1 SOX9 DHRS1 FAM171A1 KGD4 NFE2L2 NABP2 USP1 SLC7A8 CDK8 PAM PDGFC TMEM181 KIF1B ARHGAP10 CCNT2 SFN TMEM245 CS LAMC1 DUS4L CD44 GLS PRKCB XPNPEP1 DSG2 CTDSPL CDX1 PMM2 LTBP1 TXN TMEM158 DOCK9 TUT7 EPHX2 TENT5C RHBDF1 TM7SF2 LPAR5 HERPUD1 INHBB FGL2 CDC42BPA ZBTB8A TMEM187 MICALL1 SFMBT1 GGT7 SGPP1 PLOD1 RIN2 FH PAK1IP1 PELI3 CIZ1 SETBP1 RASA2 CCDC28A EXOC5 RUSC1 MTCH2 SAR1A SLC60A1 IER5L TPPP3 OLA1 TRIM33 PAX6 SLC26A6 ABHD17C PPP4C SYTL1 PM20D2 PCSK7 JAM3 SH3RF3 CBFA2T2 CHAC1 ZNF423 ATRN MON2 SDCBP2 NOVA1 EVI5L SAV1 EHBP1 SEC23B SYDE1 GNPTAB BAG3 PTPRH UBE4B DHRS9 SETD7 SERPINH1 ENDOG NUPR1 TNFRSF1B DDA1 BMP2 ADAM15 ITIH5 APLP1 DBI RBKS YIPF3 ATRX ABCG1 YTHDF3 MXD4 ALCAM LYSMD2 NOTCH1 FAM216A YAP1 RBPMS2 WDFY1 ZNF281 CMYA5 PLK3 BCOR RC3H1 SPINK5 CLIC5 FZD7 SLC35F1 RASD1 CEP164 CHD3 RSF1 LSR FEM1C CAPN9 MICU2 RNF11 PNO1 ANKMY2 ZNRF2 ANG CDCA8 QRSL1 MGAT4B SLC6A8 NANS ZNF12 GARRE1 TRIO SCYL2 LRATD1 RIPOR3 KCNN4 PDIA2 OPLAH STC1 DDR2 MTERF2 TUBA4A MTHFD2 KLF10 PPIC CAPN2 SH3RF1 TIMELESS CYLD TEAD3 CMAS SH3GLB1 COL14A1 RGS2 ZNF385A ATXN2L PAIP1 NDUFS1 LIMD2 UBE4A LAMB1 PKDCC HECW2 PDCD10 ARHGAP6 ACSL1 CYB5R3 SEC16A CD81 DNLZ ARHGEF5 OLFML2B ELAPOR1 SLC6A14 MEIS1 FKTN GGPS1 FERMT2 ESRP2 NUCB2 NFIL3 ACTN1 MUC6 F2RL1 BAMBI RAB32 PAQR4 NDRG2 PPP2R1A SPTY2D1 HSPD1 GOLGA4 KLF5 TRAK1 ESCO1 KDM6B GCLM TSC22D3 PCIF1 TMEM100 KCNJ8 MLPH DNPH1 RANBP6 CARM1 ORMDL2 DICER1 NR3C1 ATL3 BEX1 FAR1 CFL1 LMO4 HS2ST1 INSIG2 EPHB3 CBLC UBE2Q2 MLH1 CPS1 SHMT1 SLC25A36 ADISSP GASK1B ME3 PDIK1L TMEM97 TOMM22 PLOD2 VPS72 TPK1 TRIM47 MEGF9 RTKN CCNE1 CYB5A ZNF580 SLC46A3 SLIT3 CHPF WASF1 LMOD1 A1CF DPH3 GJA1 LACTB2 SLC35A5 MCRIP1 PHLDA3 FAM20C TLK1 KIF1C EPS15 ZBTB20 OSBPL5 SLC25A46 SRPK1 USP11 SDC4 TNIK LPL PPP3CA LPAR2 H1-10 RHOBTB1 BBS10 USO1 GDPD2 CHD7 RBBP4 ADH1C SYNCRIP ERRFI1 SLC39A11 SMAD6 IL6R ETFB ACKR1 ROGDI ENPP3 CXCL14 DIAPH1 PCK2 TMPRSS3 ARRDC4 NFYB WASHC4 NREP DERA CCDC51 SCAMP5 PLN HCCS PER2 SALL2 JUP REG4 LGI4 BAIAP2L1 AKT1 TMEM223 FUCA1 GFOD1 RAP1GAP2 CA2 CLEC11A INPP4B TAX1BP1 F3 LIMK2 CLEC14A GPT2 LCOR ATF1 KLHL2 HOXB2 MAP7D1 GPR155 RPRD2 TGIF1 CRIP1 GPA33 RIPK4 NEDD4L ALKBH5 SEMA5A SERINC2 MTURN ALS2CL STRBP IMMP1L CCND2 TP53 KLHDC2 CCDC43 FZD4 ANO5 RALGDS PLPP6 FHL3 VCAN UAP1 ATG5 STARD13 ITGA3 ZBED6 CXCL17 ADORA2B IFNGR1 FLNB CRISPLD1 GUCY2C LBR TUBA1A NLK SCUBE2 ADAM19 CASK GPC4 PRXL2B SCD GPX7 PTPN6 AIDA GRK5 ITGA6 ARFGAP3 ISOC1 CHST2 LARGE2 ATXN7L3B STK24 CAPG EPHB2 HOXB7 KCNK5 SFRP2 COXFA4L2 AMFR PPP1R16A CYCS TMTC1 CREB1 ENTPD7 TMEM59 ABCC10 HMGCR LIMCH1 THAP6 DHRS3 RAB11FIP1 ZMIZ1 CSRP1 TENT4B PRKCD ITGA7 NAT1 MBNL1 EFEMP2 HMGCS1 GLRX2 DRAM2 PPM1D MKLN1 KNTC1 MAPK13 OXNAD1 CALCRL ANGPTL2 MTMR11 SPTBN1 CNOT9 HSPA1A PANK3 SAT1 KRT8 ARPC4 DNAJB9 PGM3 ADAP2 LPCAT4 GMPPB TJP2 KANK3 TXNDC16 PLEKHG6 ENPP2 FAM107B AHCYL2 SIRT7 MRPL2 FGF13 H2BC21 FAM13B SOWAHA PROM2 THEM4 GRAMD2B SIM2 NHERF1 RBM47 CREM LTBP3 XK ARMCX1 SERINC5 EGFL6 RASAL1 PRR5 FZD1 SLC1A5 G0S2 C1orf226 PIK3CA RAB11FIP3 PPTC7 TCEAL9 ISL1 TRIM2 B3GNT2 BNIP3 CAPRIN1 PLTP LY75 FDX1 SLC25A12 ZDHHC17 CRIP2 PSMF1 FABP4 GNAZ SIX2 GSTO2 SCG5 TCF12 PHGDH RELCH ITM2C HTATIP2 TDRD7 ENDOD1 BLVRB TMEM74B LAMC2 UPP1 KPNA2 YPEL3 DUSP6 SULF2 GMFB GPBP1L1 RANBP2 ATP1B1 PRKAB2 ASS1 CD151 PRIMA1 MSRA TSPYL5 TUBB6 MFAP5 MYC GAST SSR4 FKBP5 DDR1 CENPB MAP4K5 FEM1B PLGRKT NISCH CPED1 PIGV SSR1 PPIG SLC39A5 CTNND1 EGR3 FBXL2 IL22RA1 CD9 ZNRF3 MAST3 ZNF367 TFDP2 RBMS1 FOS CCNE2 KLHL42 TMEM38A TMEM263 ELK3 TOGARAM1 MGP OCRL GXYLT1 PRRX1 TMEM254 ROR1 ALDH6A1 C1orf54 MALT1 TFAP2A MYB MAFB RASGEF1A TMEM231 GEN1 TSHZ1 TERF1 SOSTDC1 BICC1 SEC24A NQO1 HECTD3 ZNF451 FNDC3A AHDC1 SLC25A37 ADAM28 ANKRD22 FSTL3 C1S FAM13C PKIA ZCCHC24 TAGLN2 MARVELD2 CIDEB RASSF2 EFS CDC37L1 TOP1 SMARCD3 TOMM40 SRPK2 SREK1IP1 SHANK3 DOP1B EFHD2 SIRAL1 PAPOLA XYLT1 PER1 GJB3 PLEKHG4 CDS1 WEE1 MYCBP INAVA ERO1B AKR7A2 TNFRSF11A EMILIN1 RO60 TRAPPC1 VAT1L C1orf216 CXCL16 SLAIN1 ADAM10 IDI1 GNAI2 RHOQ CELSR2 USP3 KLHL13 ZNG1A CPE IGF1 PECR EEIG2 CACNA1H FKBP8 PEA15 PDGFD TIGAR ZDHHC13 MEIS2 SLC38A1
